Gene lists read by software from the paper's tables and supplementary files (Rummagene). Names were converted to human gene symbols, whatever the organism studied; row order is not kept.

Genes (5): EIF3B, ST3GAL1, PRDX5, GPX4, BTF3
Column: 41598_2024_73916_MOESM1_ESM.docx-0-Gene_symbol

Paper: PMC11455862
